Paper: PMC7571617
Gene lists read by software from the paper's tables and supplementary files (Rummagene). Names were converted to human gene symbols, whatever the organism studied; row order is not kept.

Column: NIHMS1633676-supplement-2.xlsx-BT179_Mutations-BT179_mutations
Caption: in PTEN null GBM patient-derived cell lines (PDCLs) BT179 and BT224 (Tables S2 and **S3**)
Genes (326): OR1E2, FAT3, PTEN, BRMS1, NDUFAF5, PNPLA4, BARD1, DLL1, PARP14, SIMC1, GDPD1, ANKRD44, C5, ATAD2B, PLEKHG1, GUCA2A, KCNU1, MMP17, RBM12, COL27A1, TTK, CYP4F22, ARHGEF17, BHLHE41, KMT2C, ADGRF5, OR6C4, SH2D3C, SPATA6L, DLGAP2, ZNF136, TACC1, ATF7IP2, DSCAM, FAM209B, RPS6KB1, SASS6, ZFC3H1, DRD1, KIAA1549L, PCDHB10, FAM151A, KIF6, MUC3A, KIF4B, MDH2, RNASE12, EFCAB13, SOX6, HSPG2, A2ML1, PLCB2, KRTAP9-8, GPR39, FLG2, SP3, TSTD2, TP53, SUPT5H, PCDHGC4, KCNA10, DDX54, MED13, ZSWIM2, LGR4, TRIO, LCE3E, PXK, AKAP12, NELFB, MAST3, HMCN1, TGM7, SDK1, MRPS2, GCC2, MAP4, KLB, PCDHA8, SIPA1L1, ASTN2, NEMP1, KDM5B, SERINC2, DDIAS, PLA2R1, KANK3, CRELD1, KRT6B, OR4S1, HLTF, TDRD6, MICAL2, ADTRP, HMGCL, LSG1, OR52B4, ITGB5, CDK16, OR5D13, GPN3, IFT140, MCHR1, LRTM1, LAMB3, CMYA5, TESMIN, EPB41L4A, VEPH1, RYR3, PLEKHG4, GRM8, NGF, CCDC27, C3, GEN1, GBA1, RNPEPL1, RAPGEF3, SCAF11, CERK, EPHX4, TRDN, SKAP2, YIPF5, MGAT4C, SFSWAP, KIF17, NOS1, SCAPER, DNAH3, USP28, TXLNA, ARPC1A, PKDCC, LRG1, TMEM45B, DNAH5, SCN7A, TF, DOCK8, ATP11B, GART, CCDC88A, TMEM61, KBTBD4, IQCB1, CDCA2, RNASE1, ACTRT1, FN1, RP1L1, KASH5, OCA2, TMT1A, SLC35E3, RIF1, CSNK2A3, KANK1, ZNF550, HELZ, ARHGAP8, CCDC51, BAHD1, USP40, MYLK, PTPN23, MNDA, RXFP3, FBXO31, CIC, GGT5, SLC37A2, CST1, TBC1D14, PLEK, DCAF8L1, FAM53A, ATG2B, NPNT, PDGFD, LRBA, SRPX, ADGRE5, OR2W3, MUC4, MGARP, WWTR1, TEKTL1, NLRP2, CRYBG1, SLC29A2, AQP6, SLC1A4, TRAPPC11, ADD1, MUC17, ARHGEF28, PLEKHA4, PCDHGB4, PYGL, GJA4, ENPP6, MUC16, CHRFAM7A, ZUP1, NAALAD2, SHROOM3, TANC1, TYRO3, PDHX, FAM181A, TJP2, DNAI1, MAPK15, AGAP6, PDILT, TTN, HERC2, INMT, ZSCAN10, TCOF1, SPG11, ITGA1, PBOV1, UTP25, PROM1, RP1, ATP6V0A4, KCNH2, DOK7, SPOP, CHD1, TMPRSS13, LXN, CC2D1A, TEX47, ETV4, ROBO4, CIMIP2B, PDE4DIP, CDK5RAP2, LILRB2, BOD1L1, APOL3, CHEK2, CYP2F1, ADAMTS8, GRK2, HECW1, SRP68, FRS3, PI16, ZC3H6, PRDM15, ZNF236, RGS12, UBE3B, FAM171B, NKD2, LY75-CD302, COL6A6, PLCG2, CREB3, ZNF226, MYBBP1A, PLEKHG4B, KCNF1, PAPLN, CLCN2, HOXB1, LRRCC1, HEATR5A, GADD45GIP1, SIDT1, FGG, SLC7A5, RALGAPB, MKKS, CNTNAP3B, ZIM2, MTUS1, EXPH5, PC, AOC1, MAGEB18, NLRX1, MYO1A, CD200R1L, SLFN13, SLC39A5, PPP1R12C, TYW1, HSPBP1, KCNN1, ZNF516, EIF2AK4, OR4N4, CELA1, CARMIL1, SLC7A9, TMEM38A, SPATA21, KLK3, ZP3, SERTAD4, GMDS, CSMD2, DYNLT2, NEIL3, PCDHB2, BACE1, ODAD3, ERAP2, SLC4A2, ANKRD12, CES2, SLC6A5, CXCR1, PCK2, STK17A, NFKBID, PHLDB1, TGFB2, GTF3C5, AFTPH

Column: NIHMS1633676-supplement-2.xlsx-BT179_CNV-BT179_copy_number_variants
Caption: in PTEN null GBM patient-derived cell lines (PDCLs) BT179 and BT224 (Tables S2 and **S3**)
Genes (283): CYLC1, SLC16A2, CNKSR2, RP2, GRIA3, HCCS, GAB3, FAM9A, EIF1AY, HTATSF1, NHS, LONRF3, PNPLA4, LDOC1, GRPR, CLCN5, GUCY2F, ARMCX6, WWC3, HDAC8, SLC9A6, UXT, SLC25A53, ATP6AP1, PAGE4, EGFR, SNX12, SH2D1A, IGSF1, MID2, MBNL3, MAGED1, LAMP2, ASB11, WDR13, PRRG3, ATP11C, PWWP3B, GPM6B, IL1RAPL2, APLN, COX7B, ATG4A, MOSPD2, DMD, NXT2, NAP1L3, MTM1, ASB12, POLA1, EBP, TBL1X, NKRF, APEX2, TCEAL1, CHST7, VEGFD, MAGEA12, LUZP4, TRAPPC2, PCSK1N, ZNF81, SH3BGRL, FHL1, PCDH11X, ZNF630, PHEX, BMX, ZNF449, FAM110D, MAGEA10, FUNDC2, IGFALS, RPS4X, MAGEA11, CLDN4, TCEAL4, SRY, TNMD, PASD1, PRPS1, USP9Y, ARMCX3, MAOB, TMSB4Y, XKRX, MTAP, AFF2, DYNLT3, TRPC5, SFN, RPL36A, MAGEB18, NLGN3, SLC25A14, FMR1, COL4A5, FGF13, KRTAP4-5, GPRASP2, CYSLTR1, SMPX, BRS3, FOXP3, UTP14A, RAB9B, KCNE5, PCDH11Y, MAGEB2, CHIC1, MAGEH1, UBE2A, VGLL1, TCEAL7, FAM47A, HLA-DQB1, ATP7A, EIF1AX, CCNB3, CLDN2, UPF3B, HOXA13, TBL1Y, ZFX, MAGED2, RPGR, PGRMC1, STAG2, SYTL5, POF1B, PFKFB1, ZXDB, PRRG1, MED12, HUWE1, IRS4, PHF6, ZC3H12B, OCRL, GSPT2, PAK3, SCML1, VBP1, TENM1, BRCC3, PAGE1, RNF113A, XK, ZBTB33, PRDX4, SMIM10, AGTR2, SMS, SATL1, NLGN4Y, TSPAN7, IL2RG, MAGEB1, PIR, ATP1B4, ARHGEF9, PDK3, ADGRG4, ZNF275, ZNF711, WDR44, EFNB1, TAB3, RAB39B, RPL39, BEX2, PLP1, HTR2C, NRK, PDZD11, GPRASP3, LRCH2, GK, MAGEC1, MAOA, IL13RA1, PHKA1, GPR101, KLHL4, RRAGB, FRMPD4, EMD, CASK, KLF8, CYBB, PPEF1, SCO2, REPS2, PGK1, GPR173, IL13RA2, RPS4Y1, CA5B, HLA-DQA1, CHM, DOCK11, PLP2, HS6ST2, PABPC5, HOXA2, DKC1, YIPF6, ZCCHC12, ARHGEF6, SYTL4, NBDY, UTY, CLCN4, GLRA2, DACH2, MID1, XPNPEP2, ABCB7, PLS3, USP9X, ZMAT1, RPS6KA3, PCDH19, AR, RENBP, AMELY, FGF16, VSIG4, MORF4L2, PSMD10, ARHGAP6, PHKA2, PJA1, USP26, BEX3, TRO, EDA, RTL9, AMMECR1, STARD8, SBDS, SLITRK4, BMP15, UBQLN2, CENPI, MAGEE1, EFHC2, HSPB6, DIAPH2, JADE3, RAP2C, DUSP21, NOXO1, LHFPL1, ACSL4, CDKN2A, CDX4, ZDHHC11, KRABD4, SAGE1, MCTS1, ACE2, GPR50, MORC4, DDX3Y, GPR174, SRPX2, IL1RAPL1, CDKL5, CAPN6, CLIC2, PAGE5, TMEM255A, ZFY, RTL3, NDP, INTS6L, MRPS26, COL4A6, AKAP4, TSPAN6, DDX3X, KLHL13

Column: NIHMS1633676-supplement-2.xlsx-BT224_Mutations-BT224_mutations
Caption: in PTEN null GBM patient-derived cell lines (PDCLs) BT179 and BT224 (Tables S2 and **S3**)
Genes (244): ZNF189, COL5A3, WFDC8, DYRK4, ACER1, CPEB1, POLQ, SLC6A7, CELA1, ZFP37, ANK1, DNAH14, HHAT, SH3BP5, OBSCN, C6, LRP5, ARFGEF3, EFCAB13, CHST8, TCF20, ALPK3, CCDC40, CHPF, KIF15, LAMB3, DTWD1, RYR3, PCDHB3, ERO1B, NCBP2L, EPPK1, MYO1E, HRNR, MMP8, COL6A3, ADGRD1, L3MBTL3, AMER1, FLG, FGR, AS3MT, CRYGS, SLCO4A1, PGLYRP4, SIK1, FRYL, HACE1, MYO5B, HGSNAT, BCR, ASIC5, AFG3L2, MYLK, CARD14, P4HB, CC2D1A, LDAH, ERC2, SMC1B, INO80, CROCC, THSD7A, ANKRD36, MYH15, SYNE1, USP40, DROSHA, GH1, ITGB4, LEFTY2, DLGAP2, DLST, OR4F6, DHX34, ELP2, ZNF418, TCP11L2, NRXN1, OTOP1, SPATA21, RANBP17, TCERG1, RRP1, AMY2A, MED13, ATG2B, POTEH, DDX60L, GCHFR, C9, SEC31B, DNAH17, MUC17, DMD, TBXAS1, CLEC2D, KRTAP9-8, GCNT3, MX2, LRWD1, SNED1, FCN1, CYP2D6, PRPS1L1, MTIF3, PYGL, DNAH5, B3GNT3, SNAP29, PCDHGA2, TP53, TTN, ZNF695, SLC2A6, ZKSCAN2, PARVG, SLTM, CHRFAM7A, NLRP3, ARRDC2, SLC25A47, BOD1L1, RBL2, INSL4, CENPE, CDC42BPB, HPR, SLC4A10, TLN2, CYP4F3, KANK2, TNS4, AACS, HHIPL2, ITIH6, TP53BP1, NLRP13, SPATA31D1, DSC2, ZNRF3, DOK2, ZBTB4, SDK1, METTL17, SH3D19, GJA8, QRICH2, LRBA, RETNLB, ARVCF, ATP13A3, PLEKHG2, CEP162, WWTR1, DNAH11, CFAP184, PRSS16, ATP8B3, HSPBAP1, EEPD1, CDH23, CSF1R, TRPC5, CFTR, HFM1, BAIAP3, NLRP2, ASPM, SCYL3, SEH1L, DLD, SERINC2, APCDD1L, PCLO, HYAL1, CCPG1, WDR33, SNAI3, INSRR, USP24, KLF5, PLA2G3, HSPBP1, HMCN1, EPB41L4A, DPYD, EGFL6, TSLIG3B, HOXB13, GLT6D1, SYNJ1, CENPF, PTCHD3, CD86, OR2B11, MAP3K20, SLC12A2, BCLAF3, PGAM2, FLNC, NDUFS1, OR5M11, HNRNPCL1, EEA1, GPAA1, HYOU1, IRF4, SIGLEC8, MAMDC2, ABCA13, NUP88, APOC1, MYCT1, SNPH, PIGG, COPS2, PIK3CA, PDE4DIP, WFDC9, M6PR, NRDE2, DDHD2, NYNRIN, SSTR3, IL23R, CMKLR1, ZNF765, TGS1, VWA3B, KCNMB1, GOLGA6C, CSH2, MTMR6, COL6A1, PCK2, RYR1, SERPIND1, ATF7IP2, ARHGEF17, NPIPB15, LAMA5, GP1BA, NES
